Paper: PMC10656499
Source: Rummagene, which extracts columns of genes from supplementary tables. Genes are given as human symbols even where the study used another organism, and not in the table's order.

Column: 41467_2023_42277_MOESM4_ESM.xlsx-Figure_1_d-Unnamed_2
Caption: Source Data
Genes (140): ADAM8, AKT1, ALOX15, ALOX5, ALOX5AP, ANXA1, BATF, BCL2, BCL2L1, BCL6, BIRC5, BTK, C2CD4A, C3, CCL11, CCL2, CCL3, CCL5, CCND1, CCR1, CCR2, CCR5, CCR7, CD36, CD80, CD86, CDKN1A, CEBPD, CNR1, COL1A2, CREB3L3, CSF1, CSF2, CSF3, CXCL1, CXCL10, CXCL2, F13A1, FASLG, FCER2, FCGR1A, FFAR2, FGF2, FN1, FOS, FOXO1, FOXO3, FPR1, FSCN1, GATA3, HGF, HIF1A, HLA-E, HMOX1, HSP90B1, HSPA8, ICAM1, IL10, IL10RA, IL10RB, IL12A, IL13, IL13RA1, IL17A, IL17F, IL18, IL1A, IL1B, IL1R1, IL1R2, IL1RN, IL23A, IL23R, IL2RG, IL4, IL4R, IL6, IL6R, IL6ST, IRF4, ITGAM, ITGAX, ITGB1, ITGB2, JAK1, JAK2, JAK3, JUNB, LAMA5, LBP, LCN2, LIF, MAOA, MCL1, MMP2, MMP3, MMP9, MUC1, MYC, NDN, NOS2, NPY5R, OPRD1, OPRM1, OSM, OSMR, PARK7, PIK3CG, PIK3R1, PIM1, POMC, POU2F1, PTAFR, PTGER3, PTGS2, RHOU, RORA, RORC, S1PR1, SAA1, SOCS1, SOCS3, SOCS5, STAT1, STAT3, STAT6, TGFB1, TIMP1, TNF, TNFRSF11A, TNFRSF1A, TNFRSF1B, TNFSF11, TP53, TYK2, VCAM1, VEGFA, VIM, ZEB1, ZP3

Column: 41467_2023_42277_MOESM4_ESM.xlsx-Figure_1_d-Unnamed_12
Caption: Source Data
Genes (154): ADIPOQ, AIMP1, AREG, BMP1, BMP10, BMP2, BMP3, BMP5, BMP6, BMP8A, BMP8B, C1QTNF4, C5, CCL11, CCL17, CCL2, CCL21, CCL23, CCL24, CCL25, CCL27, CCL28, CCL3, CCL5, CCL7, CCL8, CD40LG, CD70, CKLF, CLCF1, CMTM1, CMTM2, CMTM3, CMTM7, CMTM8, CNTF, CSF1, CSF2, CSF3, CX3CL1, CXCL1, CXCL10, CXCL12, CXCL13, CXCL14, CXCL16, CXCL2, CXCL3, CXCL6, CXCL9, EBI3, EDN1, FAM3B, FAM3C, FASLG, FGF2, FLT3LG, GDF10, GDF15, GDF3, GDF9, GPI, GREM1, GREM2, GRN, HMGB1, IFNA13, IFNA2, IFNA8, IFNB1, IFNG, IFNW1, IL10, IL11, IL12A, IL13, IL15, IL16, IL17A, IL17C, IL17D, IL17F, IL18, IL19, IL1A, IL1B, IL1RN, IL2, IL20, IL21, IL22, IL23A, IL24, IL27, IL33, IL34, IL36A, IL36G, IL4, IL40, IL5, IL6, IL7, INHA, INHBA, KITLG, LEFTY1, LEFTY2, LIF, LTA, LTB, MIF, MSMP, NAMPT, NRG1, OSM, PF4, PPBP, SCG2, SECTM1, SPP1, TGFB1, TGFB2, TGFB3, THNSL2, TIMP1, TNF, TNFRSF11B, TNFSF10, TNFSF11, TNFSF12, TNFSF13, TNFSF13B, TNFSF14, TNFSF15, TNFSF18, TNFSF4, TNFSF8, TNFSF9, TSLP, VEGFA, WNT1, WNT10A, WNT10B, WNT11, WNT16, WNT2, WNT3, WNT4, WNT5A, WNT5B, WNT6, WNT8B, WNT9A

Column: 41467_2023_42277_MOESM4_ESM.xlsx-Figure_1_i-Unnamed_2
Caption: Source Data
Genes (38): ALDOA, ALDOC, DLAT, DLD, ENO1, ENO2, ENO3, FBP1, FBP2, GAPDH, GCK, GOT1, GOT2, GPI, HK1, HK2, HK3, LDHA, LDHAL6B, LDHB, LDHC, MDH1, MDH2, MPC1, MPC2, PC, PCK1, PDHA1, PFKL, PFKM, PFKP, PGAM1, PGAM2, PKM, SLC2A1, SLC2A3, SLC2A5, TPI1

Column: 41467_2023_42277_MOESM4_ESM.xlsx-Fig_3i-Unnamed_1; 41467_2023_42277_MOESM4_ESM.xlsx-Fig_3i-Unnamed_9; 41467_2023_42277_MOESM4_ESM.xlsx-Fig_3i-Unnamed_18
Caption: Source Data
Genes (136): ACOD1, ACP5, ADA, ADIPOQ, ADORA1, ADORA2A, ALOX5, AOAH, APCS, APOE, ASH1L, BCR, C1QTNF12, CALCRL, CCN3, CD200, CD200R1, CDH5, CNR2, CST7, CX3CL1, CYLD, CYP19A1, DUSP10, ELANE, ELF4, ENPP3, FCGR2B, FEM1A, FFAR4, FGR, FNDC4, FOXP3, FPR2, FURIN, FYN, GATA3, GHRL, GHSR, GIT1, GPER1, GPR17, GPR31, GPS2, GPX1, GRN, GSTP1, HAMP, HCK, HGF, HLA-DRB1, IER3, IGF1, IL10, IL13, IL2, IL20RB, IL22RA2, IL2RA, IL4, KLF4, KRT1, LDLR, LPCAT3, LRFN5, LYN, MACIR, MAPK14, MAPK7, MDK, MEFV, METRNL, MFHAS1, MKRN2, MVK, NFKB1, NLRC3, NLRP12, NLRP3, NLRP6, NLRX1, NOD2, NPY, NPY5R, NR1D1, NR1D2, NR1H3, NR1H4, NT5E, OTULIN, PBK, PLA2G10, PLCG1, PLK2, PPARA, PPARD, PPARG, PRKCD, PSMA1, PSMB4, PTGER4, PTGIS, PTPN2, PTPRC, RABGEF1, RB1, RHBDF2, RORA, RPS19, SAA1, SELENOS, SERPINF1, SHARPIN, SIGLEC10, SIRPA, SLAMF8, SLC39A8, SMAD3, SMPDL3B, SOCS3, SOCS5, SOD1, SRC, SYK, SYT11, TAFA3, TEK, TIPE2, TNFAIP3, TNFRSF1A, TNFRSF1B, TREM2, TYRO3, VPS35, WFDC1, YES1

Column: 41467_2023_42277_MOESM4_ESM.xlsx-Fig_4a-Unnamed_1; 41467_2023_42277_MOESM4_ESM.xlsx-Fig_4a-Unnamed_8; 41467_2023_42277_MOESM4_ESM.xlsx-Fig_4a-Unnamed_15; 41467_2023_42277_MOESM4_ESM.xlsx-Fig_4a-Unnamed_22
Caption: Source Data
Genes (55): AATF, ACP5, BST1, CBS, CCS, CD177, CD36, CLEC7A, CRP, CYB5R4, CYBA, CYBB, DHFR, EDN1, F2RL1, FANCC, FBLN5, FPR2, GNAI2, GNAI3, GSTP1, HVCN1, IMMP2L, ITGAM, ITGB2, MAPT, MPO, MT3, NCF1, NCF2, NCF4, NFE2L2, NOS2, NOS3, NOX1, NOX4, NOXA1, NOXO1, NQO1, NRROS, PON3, PRDX2, PREX1, PRG3, PRKCD, SH3PXD2A, SH3PXD2B, SLC1A1, SOD1, SOD2, SOD3, SYK, TAFA4, TGFB1, TYROBP

Column: 41467_2023_42277_MOESM4_ESM.xlsx-Fig_4h-Unnamed_2
Caption: Source Data
Genes (16): C1QBP, CDK5RAP1, COA3, FASTKD2, FASTKD3, METTL8, MPV17L2, MRPS27, NGRN, RCC1L, RMND1, RPUSD3, RPUSD4, TRMT10C, TRUB2, UQCC2

Column: 41467_2023_42277_MOESM4_ESM.xlsx-Fig_6a-Unnamed_3
Caption: Source Data
Genes (18): ABAT, ACE2, ADORA2A, ARL6IP1, DTNBP1, GABBR1, ITGB1, KMO, P2RX7, PSEN1, RAB3GAP1, SLC12A2, SLC17A8, SLC38A1, SLC7A5, STXBP1, SYT4, TRH

Column: 41467_2023_42277_MOESM4_ESM.xlsx-Fig_6a-Unnamed_11
Caption: Source Data
Genes (40): ACE2, ARG1, ARL6IP1, ATP1A2, CLN8, GRM1, ITGB1, KCNJ10, PER2, PSEN1, RGS2, SLC16A2, SLC17A8, SLC1A1, SLC1A2, SLC1A3, SLC1A4, SLC1A5, SLC22A4, SLC36A1, SLC36A4, SLC38A1, SLC38A2, SLC38A4, SLC38A5, SLC3A2, SLC43A1, SLC43A2, SLC6A13, SLC6A20, SLC6A6, SLC6A9, SLC7A1, SLC7A11, SLC7A2, SLC7A3, SLC7A5, SLC7A8, TNF, TSPO2

Column: 41467_2023_42277_MOESM4_ESM.xlsx-Supp_Fig_6-Unnamed_10
Caption: Source Data
Genes (89): AARS1, AARS2, ADAT2, ALKBH1, ALKBH8, ANKRD16, BCDIN3D, CDK5RAP1, CDKAL1, CTU1, CTU2, DALRD3, DPH3, DTWD1, DTWD2, DUS1L, DUS2, DUS3L, DUS4L, ELP1, ELP2, ELP3, ELP5, ELP6, FTSJ1, GON7, GTPBP3, HSD17B10, LCMT2, METTL1, METTL2A, METTL6, METTL8, MOCS3, MTFMT, MTO1, NAT10, NSUN2, NSUN3, NSUN6, OSGEP, OSGEPL1, PSTK, PUS1, PUS10, PUS3, PUS7, PUSL1, QNG1, QTRT1, QTRT2, RPUSD4, SARS1, SARS2, SEPSECS, SSB, TARBP1, THADA, THG1L, THUMPD2, THUMPD3, TPRKB, TRDMT1, TRIT1, TRMO, TRMT1, TRMT10A, TRMT10B, TRMT10C, TRMT11, TRMT112, TRMT13, TRMT1L, TRMT2A, TRMT2B, TRMT44, TRMT5, TRMT6, TRMT61A, TRMU, TRUB1, TYW1, TYW2, TYW3, TYW5, URM1, WDR4, WDR6, YRDC
